Paper: PMC5297323
Gene lists read by software from the paper's tables and supplementary files (Rummagene). Names were converted to human gene symbols, whatever the organism studied; row order is not kept.

Column: fpsyg-08-00152.nxml--Unnamed_0
Caption: Table **2**  Correlations between factors (Study 1)F2F3F4F5F6F7F8F9F10
Genes (8): ATP5PF F10 F2 F3 F5 F7 F8 F9
